Paper: PMC4563137
Gene lists read by software from the paper's tables and supplementary files (Rummagene). Names were converted to human gene symbols, whatever the organism studied; row order is not kept.

Column: main.nxml--Gene_ID
Caption: 9 stages II–IV patients (selected genes in Table 2 and full list in Supplementary **Table 3**)  Selected genes of 218 genes differentially expressed by parametric permutative t-test between tumours of CT1–2/stage 1 and CT3–5/stages 2–4 involved in metastases and tumour aggressivenessS100A2CD151MITFCDK5TACSTD2PLAC1VASPITGB1PCLKCLAMA3GPR68CCL25ANXA9NEXNCLCA2RLN2SELPEBAG9PDPK1AAMP
Genes (20): MITF CDHR2 CDK5 EBAG9 PLAC1 AAMP NEXN ITGB1 RLN2 CD151 CCL25 VASP SELP TACSTD2 ANXA9 PDPK1 CLCA2 LAMA3 S100A2 GPR68

Column: mmc4.xls-Sheet1-Suppl_Table_3_153_genes_stage_1_vs_2_4_in_28_cases_by_parametric_permutative_permutation_times_1000_t-test_p_0_01
Caption: to 9 stages II–IV patients (selected genes in Table 2 and full list in **Supplementary Table 3**)  Suppl. Table 3153 genes stage 1 vs 2–4 in 28 cases by parametric permutative (permutation times > 1000) t-test p < 0.01
Genes (97): SCAND3 DDC ARSK FTSJ1 OGFR ERGIC1 LRIT2 TMPRSS9 SUN5 IL10RA GBP3 RLIM KDELR2 ZNF583 PDXK TRIM14 CLCNKA LAMC3 ZBTB40 SEC14L2 MAK ZCCHC2 COL18A1 USP46 CYP26C1 SUSD5 ANTXRL FAXC LY9 KCNK16 CAPN6 HNRNPLL KCNJ5 ITPRIPL1 USP43 NES GIMAP1 CLXN REEP2 CLIP4 PBRM1 DZIP1 NEXN KIR2DS5 LEPR CDHR2 SMG7 AAMP NCAN ATP1A4 NDUFAF5 COL20A1 KRT85 EBAG9 MAP3K11 SLCO1B3 FKBP6 DMRT3 VASP TBC1D1 NPEPPS TAS2R38 IL16 PIK3R2 SYTL2 PDZK1IP1 DCLK1 GNE CST2 COL12A1 OGG1 TAGLN NCSTN ZNF524 NR3C1 RITA1 REPS2 CREM DDX59 BHLHE41 ZNF18 RAG2 PHF20L1 TUBA4A MFAP3L INPP5F MIMS2 LIFR KLHL7 RBM15B MSANTD4 TRIM9 TMEM165 MRPS27 LRRC4B ZNF232 ID1

Column: mmc6.xlsx-Sheet1-Suppl_Table_5_203_gene_in_normal_tissues_of_CT_yr1-2_vs_Ct_yr_3-5_by_parametric_permutative_permutation_times_1000_t-test_p_0_01
Caption: of CT1–2 (n = 15) and CT3–5 (n = 8) patients (p < 0.01, **Supplementary Table 5**)  Suppl. Table 5203 gene in normal tissues of CT years 1–2 vs CT years 3–5 by parametric permutative (permutation times > 1000) t-test p < 0.01
Genes (155): CEBPZ FKBP2 ZNF529 IL24 GNAI1 CEBPB METRN RHOH GDE1 ETFB HIRIP3 ZC3HC1 PSEN1 HBP1 RPL36 MRPS18A CNOT6L ARRDC3 H2BC12L IFITM2 PGLYRP1 CSNK1D PTPRT TBL1XR1 ATP2A3 TMED1 NOP56 REPIN1 RAC3 FCAR HMBS LRP2BP NCLN TM4SF1 BUD23 ITPRID2 RPS3 FMNL1 FH SLC25A40 SOX10 C21orf58 PCSK7 RCOR2 KREMEN2 PON2 LAMTOR3 EID1 SLC22A3 H2BC12 HSPA9 LAPTM4A PIH1D1 XYLT1 OBI1 SDHA ANKRD11 SPRYD7 XAGE2 DCLRE1B H1-2 ZNF74 TUT7 TRD RAB24 SLC2A6 MND1 SURF4 KDM5B KIF4A YWHAH H2AC25 SPAG4 TMEM245 HRH3 RAB6A GDF15 TMEM167B P2RX5 MAP3K9 TNFRSF12A KLRK1 XKR5 ACTB CSF2RA GRP SHROOM3 PSMC4 CSTF2 ITPR1 LRRC59 HK2 FAM90A1 SPG11 ID1 CYP2W1 RMND1 SLC26A2 ATP8B2 DNAH17 TAF1L GPD1L PPIA PIK3R4 MARCHF9 RNF144A IRS2 NUDT4 OSTC RPL34 CCDC112 TKT CCNP JSRP1 YME1L1 AXL SNRNP25 TBP LCK LHFPL2 ZNF45 PSMB2 SLC35A3 GTPBP8 TIMP2 SPG21 TCF7 CCDC82 CORT ACSL5 MED24 PLRG1 CLNS1A SLC39A8 STMN3 DNAI1 PSG1 GDPD3 CAPN13 SYNGAP1 WDR53 C20orf96 APOM WRAP73 DCUN1D5 OR5AC2 CRYGN FLNC IQCB1 PLOD3 SRRM4 PHKA2 PLS3 GOLGA1 TP53RK

Column: mmc7.xlsx-Sheet1-Suppl_Table_6_1686_genes_CT_year_1-2_tumor_vs_normal_by_parametric_permutative_permutation_times_1000_t-test_p_0_01
Caption: permutative t-test (p < 0.01);a larger amount of differentially expressed genes were identified respectively (**Supplementary Tables 6**)  Suppl. Table 61686 genes CT years 1–2 tumour vs. normal by parametric permutative (permutation times > 1000) t-test p < 0.01
Genes (1239): CDCA8 PRKCA AAMP SLC38A12 PROM2 CENPC PSMB4 MAGEA12 LTB4R PGAP1 ELK3 IGSF10 CBX7 TAS2R3 WNT10B BCLAF1 NSUN2 CCDC178 THY1 PTEN ATP1A4 PDE4C DEFB106A PIAS1 PDXK RPL26 ZMAT1 HTR1F RAD9A SLC25A21 EDNRB MKRN3 PSMC6 LGSN CHN1 TDRKH CCRL2 STRN CA5B APOL4 EPHA1 PLA2G5 STARD6 PRICKLE1 ZNF679 MAP3K20 ACSL1 AK3 GUCA2A RNF144A TMEM14B B3GNT3 PORCN RER1 FSAF1 NPPB CA11 INO80C SOCS2 GPC2 HP CCNL1 NDRG2 SLC26A2 INPP5E OR3A3 GBGT1 KRTAP4-11 NAA25 BICDL1 TBL1XR1 MTMR6 PCCA ARFGEF1 LMOD2 INTS12 ARF4 DDO PIK3R3 HSPB2 ATAD1 GABPB2 DDX21 SEC61G SCN4B PHLDA1 UTY USP40 NRCAM PIK3C2B BTN1A1 RECK APRT UBL4A OR11G2 NF1 HSPB9 HELZ DRD5 XPO7 HLA-C PDE4DIP RNF150 RARRES1 SUFU SMDT1 MAPRE1 SPC25 SLC12A5 GIGYF1 MRPL53 NDUFV3 ATP5F1B DCAKD CD81 CD276 FOXL1 TAF4B SEMA4D SLF2 CCL14 PDCD1 PLAC1 SLC12A9 PTGFRN JAG1 C9orf50 ARHGAP42 PRUNE2 MAFF TXN GCDH ING5 B3GALNT1 ACTR1B ACOT8 RBMY1F ARRB2 ZC3H12C INTS5 FERMT1 GORAB RABEP2 ENAM PAFAH2 FAM241B GPR171 CLCA2 TIGD2 SLC38A3 DGKD RGS12 TCN1 GMDS DPYSL3 B3GNT4 MICAL1 TRIM46 ANO5 EMC3 KBTBD7 LCE2C NIT2 MAGI2 UNC13D EEF1A1 CTSL MESP1 CXCL16 ZNF22 CDIPT NSG2 HRH3 PPM1K CST11 POLR2F EGR3 CACNA1C MAGEA9 VASH1 OR7A10 DCLK2 ARL6IP1 HOXC6 UBE2H KDSR ACER1 ATP11B DCAF17 JAM3 MPHOSPH9 EPHX4 OSBPL8 MBTD1 DEUP1 BTNL3 SLC25A40 PROSER2 GJB3 EIF2S2 TRA2A CKLF ZNF664 SUSD2 RADX MRPL36 RAB27B TNP1 CDK5 SLC35E2B RTRAF SLC12A4 B3GALT1 HNRNPR MT-ND4 BLNK XPO1 PRMT5 NRROS PRKAA1 COL20A1 ZNF195 NR1H4 ACOX2 TMED10 NAA16 ARL5C SESTD1 EPS8L2 RNF14 BYSL LSM14A TACC1 SRF C19orf53 PLP1 ANKRD22 FKBP11 SASH1 HPCA SNRPE DAO CST2 PIGC TUFM SEPTIN11 SLC5A9 DCP2 ARFGEF2 SRPRB CRYBG2 GP5 TNXB MED27 MINK1 PCDHB10 GNB1L EPHB2 NLGN1 LYG2 SORBS3 ICAM1 VIM KCTD17 ATP1A2 FRMD4A GABRG3 RNF39 CASKIN2 OSTM1 FBRS UTP6 C1orf21 E2F2 HCRTR1 NUS1 MT1G CDYL2 H2BC5 NECAB1 PRDX4 PLA2G2F RIDA YAF2 UQCRH KIF15 GABBR1 ZDHHC13 C4B PVALB TMEM43 ERVW-1 CACNA1D CATSPER2 DCST1 HADHA AP3S1 DLST DRC8 CBX2 PIF1 CAV2 KIR2DS3 CNOT9 SEC61A1 FTH1 CKMT2 EPHA3 ZIC2 ZNF85 TAS2R4 PPP1R2B DMRTC1 MYLIP SLC22A14 CLCC1 ELF2 CCT5 ADCY3 MRPL42 SCN5A BCL11A SLC16A7 ARHGEF10 UPF1 ZNF2 FRMPD4 ENTR1 RBCK1 GH1 IER5L GCKR HBP1 MAGOH PDPK1 EMILIN3 TMEM39B STAT5A ATOH8 ANKRD1 PTER CLIP4 CCDC43 C18orf21 PUS7L EPS8 KDM8 FBXL16 COX7A2 ATP5F1C GALC ASPH ANKLE1 DNAAF2 ITGA8 MUSK TTPAL CR1L GAPDH RORA ZNF92 SPEN DIMT1 SIGLEC7 IL17B DMC1 DMPK FARP1 CHCHD1 SERHL2 TNFRSF11B ARHGAP32 TARBP2 GGT1 PRKAG2 TMX2 MCEE SLC25A32 INPP5A KRTAP10-6 PRSS16 TDP2 GINS3 DLGAP5 RAG1 TNFSF18 CHRNB1 DONSON KIRREL2 ATP8B2 NMI FAM193A ITPRIPL1 CATSPER4 CPLX4 SLC75A1 CYP11A1 EMP1 POLR1A A1BG CD44 MMP23B ATP2A3 SOX11 TMEM126B GPR180 EAF2 MAGEB2 DIPK1B GPR63 FAM234A PODN CCL26 SLC16A10 FBXO30 C9orf40 RALGAPB MYCL HIGD2B MARCHF6 GRIK1 PCDH18 CGNL1 OR8B4 SACK1D GALNT5 SLC35A4 EIF4H TLE3 SPATS1 MARCHF9 IPO11 ADAMTS1 BTF3 PON2 AP2B1 DUSP6 MRPL50 LEFTY1 FMN2 NPL ITM2A RHBDD2 GPT2 MRE11 AGO3 NHSL1 GDPD2 LAPTM4A PRDX3 VEZF1 PLPP3 MICU1 SPCS2 ZFAT MCOLN3 SHISA2 TYRO3 TCEA1 RRS1 DNAJC5 ZNF432 RNF7 CYFIP2 EXOC3L4 MMP12 ESF1 MCM3AP OR13J1 PBX1 XRN2 NAT1 RHAG STRAP BBLN IFNA5 SCRIB ATN1 SCN11A CRYM NAA38 GCNT3 MAN1A2 ROR2 NDUFB3 GSKIP ZNF521 PLK3 STRA6 PCDH11Y COX6A1 PLEKHH3 DUSP11 MAPDA MST1R SPRR2D RPL41 ITGB1 LRRC58 ITIH1 LAGE3 CTSD IFNA16 RBM8A TMEM256 EOGT MEGF9 RRAGD OR2G6 SLC4A8 APOF GALNT11 ASNS TCTN3 OR52K1 ELK1 PDCD2L STOX2 LGALSL CORO2B NOL7 CP TEFM IFT57 SPRY2 DOCK11 TPH1 TMEM176B TTC39C MT1M CDK5R1 CHCHD2 ADD2 SECTM1 TLCD1 RPL26L1 ASXL2 ST6GALNAC3 KRT14 RBPJ ALDH3B2 TCFL5 ANGPT2 C6orf15 NUDT7 MAT2B COA6 CUL7 CAMKK1 GOT1 C10orf95 MYO1F TOR1A RFT1 SSR3 PLA2G4D APOA2 OR9G1 COX7C ANKRD27 NFIL3 RPS24 CLRN1 TTR CELA2A TTC28 ZNF24 KLHL5 BRCA2 HMX2 MPRIP SLC6A17 ING3 NOL4 FAU IL38 TTC31 SH3YL1 SSX2 SNX18 TGFBR2 PHB2 AKR1E2 NUP210 USP51 SNTB2 GSTA3 TBL1Y LAMB3 EIF3F SVEP1 SLC35F2 RGMB HOMER1 ERG28 AIP HAX1 ENTPD2 MMP16 TIMP3 CCDC191 MTDH DYNC2H1 ZNF511 SCYL2 RPL38 LRMDA BLOC1S5 CHRNE ADGRE3 ZCCHC24 DAD1 SRD5A1 NUP205 ARHGAP22 MIS18A MLEC RPS6KC1 SPACA4 SNAI3 PUSL1 ICAM2 EOLA1 SLC13A3 PDCD4 NUP188 TTN TXNDC15 GPR132 PDK3 DNAJC3 CD209 CSTL1 ANAPC16 ZNF439 KHDRBS2 MAGEA10 OR2T1 CRACR2A HOXB4 RIPOR1 UBXN7 RPS4Y2 PLRG1 SELE NEU1 BRWD1 EOMES GOSR2 TNFAIP8 SFXN4 UGT2B10 GFM1 FAM204A BIRC6 BLTP1 TSPAN10 NKX2-3 PSMB8 ZNF251 LMBRD1 CCNQ NCK1 INTS3 TOR1AIP1 ARHGAP21 ANKRD13A ERI2 ETV1 OTOG ID1 RAPH1 UBAC2 ZFTRAF1 JPH4 MVB12B FAR2 DECR1 GPR119 ZNF107 ACBD5 MARCHF10 TRIM31 IRX5 ZNF552 TMEM11 LGALS9 TRAF5 C3orf18 TRDMT1 CDH19 YRDC TM4SF1 NTN4 SIK2 C11orf58 SWI5 GPATCH2L PRR13 TMED7 IKBKE DPH5 CRIP1 PER1 BAG4 KRT76 MCM9 CEP19 LRCH1 ALOX12B BBS1 AFG2B ISCA1 LYLDT1 B3GAT1 TGIF2LY GOLGA8G RPS2 MCTS1 TAF1C PLIN4 MXRA7 LAG3 QRICH2 HAPSTR1 TDRD9 PGBD2 SCTR PDK4 EGFL6 NES DCTN2 PPP6R3 CTBP1 GRIK2 ZNF607 TGFBR3 JPT2 FZD4 ZNF16 C3orf38 CENPK ARHGAP9 GPBP1L1 ZNF384 OPN1SW DNAJB11 WARS2 VGLL1 ACE2 CNIH3 PGBD3 GPER1 TBC1D19 ZBTB26 ZNF281 LASP1 JPT1 NIPA1 FKBP3 MTHFD1L CXCL10 OR52W1 STX10 C5AR2 JDP2 TBC1D10C N4BP2L1 HSPB7 MDN1 ZNF415 THRB BPHL FUNDC2 REG1A H4C6 AAK1 GINM1 SRC SELL EIF1B TTC24 LMAN2 OR10G7 NCAM2 UTP11 TGOLN2 PWP1 PDZRN3 VPS37C TMED2 KIAA0930 APOBEC1 FIG4 ANKRD29 LRIF1 NPEPPS TKT LY6H SIRPA ELL3 DOCK9 ABTB3 FKBPL NPR1 DORIP1 RPL31 PCSK1 HARBI1 NFKBIA FLT3LG SLC7A1 NRIP2 ZDHHC2 TOMM20 SLC11A1 PTH IGFBP5 ACTR8 SNX11 ASB16 SELENOM LSM7 NIBAN1 AANAT PLAC9 SLC15A2 VPS36 SPC24 MAGEA3 SEC11C CACNA2D4 UTRN HES1 TBC1D24 ACKR3 CRKL EYA1 NUTF2 NDN XBP1 CTSW AURKAIP1 SNUPN AZIN1 MLH1 RASAL1 CYP27A1 IGFALS AMIGO3 KIF14 GOLGA1 DDIT4L DNAH9 CARD14 ZNF83 RNF207 COX7B DDX17 RAC2 SEMA4A CD93 TBCA SNED1 LAMB4 MYL6 ADGRE1 DCUN1D3 BRIX1 ADGRB3 CCDC28B WDTC1 DUSP26 PGM3 PTCD2 FLT4 POPDC3 TMTC4 LSM3 CYP1A2 SMUG1 TRIM62 VENTX TRIM23 RHEBL1 PFDN2 DEDD ETV5 LENG1 TMEM74B PKN1 RPL35 BDKRB1 H1-10 RCC2 EBI3 CD63 MTSS1 FAM219A LRCH2 FBN3 LGALS3 C1orf122 ERN1 SBF2 KCTD14 NNMT DENND5A FYB2 NCR2 NR1I3 THBD CRIPT VPS13D MLLT1 NKAPD1 ZNF317 S100P MYBL1 CENATAC C1QBP RBM28 TMA7 ANGEL2 CDC50A PTGES3 TIPE2 SMAD7 AQP10 FSCB RGS18 PTPN14 KRT39 NUF2 MNS1 PCDHGA1 CEP55 KIDINS220 SPATA3 CNPY2 CLDN9 VN1R5 ZNF595 MTIF2 MT-CO1 MATN3 CEMIP TRD CA2 TMEM158 POU4F3 CLCN3 PDSS2 SLC35E1 CFAP68 KDELR2 SNORC SELENOK HCN2 NFYB ZC3HC1 AHCTF1 APLP2 ARRDC2 ZNF385A JAK3 RAB3IP NUDT4B IGFBP7 TMEM185B SAAL1 CAMTA2 TTYH2 DOCK4 OR52J3 S1PR4 CYP3A5 TNNI1 ZPLD1 MRPL17 TAS2R42 OR6C76 GINS2 FAM89B PDIA3 TMEM208 DYNLL1 CYP4X1 C1orf53 SELENBP1 SLF1 MAGEB18 SRP9 F2 ERICH1 TNIP1 PLCL1 RALGDS ZSWIM6 SKIL TSPYL1 MDFIC DUSP19 SPINK13 EPHA6 SOX21 NFIA RNF44 PIMREG RDH14 TUBA1C ZNF45 ZNF639 VMP1 TMEM100 PIP4K2B TRIM37 EBF3 ZNF616 MEFV PPP1R15A MRPS7 ADGRD1 COL2A1 NKAIN1 PRSS1 HAT1 NRGN KNTC1 PDGFRA ZSWIM8 CASP8AP2 BMF TYRP1 RBM4B FSTL1 METTL2A OBI1 HMCN1 BCL2L13 OR1B1 H4C8 PGK1 POLA1 PBRM1 ZNF544 MTRES1 PLXDC2 GFI1 PTBP1 PCK2 OTOP2 SLC2A1 LSM5 CNOT12 DPM2 P3H2 NME1 BOD1L2 VPS35 ACOXL OR11H4 SNPH CACNA1H CD40LG NDUFB7 UNG RAB5B GPRASP2 TSPAN1 MYH10 TTC33 FGF11 ARMCX1 SNURF TMSB4Y TSC22D4 RFX2 LPIN1 NOL4L LCE2D RFXAP PSMA3 BTK AGAP5 COX6B1 ZNF385B NCKAP5 SLC22A6 SBSPON HOXB7 SRP19 B4GALT5 DIRAS3 RPL22L1 EIF3E BIK TNFRSF6B KLF9 TMEM14A CBX6 RHOD ENPP4 AIM2 NELL2 TMEM88 ZBED1 MTNR1A CD1B H2AZ1 SNX27 LRR1 FOXR2 ERGIC3 CLPTM1 WEE1 FASTKD3 RLN2 HOXC11 SPRY4 GPHN OR4C12 ACSM3 MRPS10 SLC30A3 MAP7 SRBD1 TMEM245 RHOV HYAL3 MPC2 GLCE PCGF6 CDSN ABCB5 ZFP36L2 UTP14C ZNF592 AGA PRKACA F8 RPL11 EIF5A MYO7A RPAP2 SFN ATP13A1 APOLD1 PSMF1 PARD6B LCLAT1 RAB33B USP1 ECI1 CYP4F12 KLF15 CDH6 NETO2 MRPL3 IPMK TMTC1 RCN3 CCHCR1 SDHAF3 ANPEP PHTF1 AZGP1 SNRNP48 CAMK2N1 OR13F1 NT5C HSPA8 AARSD1 GON7 PCDHGC3 FAM110B TUBB1 LAMC3 CTSV DHX16 RCCD1 MCHR2 PSG1 KCNC4 WDR87 ZNF169 ZNF395 METTL9 TRIOBP IFIH1 SERF2 SPACA3 HOXA4 ARSJ HOXD9 CADPS PPP1R9A F5 CAV1 MXRA8 CCL4 ZNF322 NOPCHAP1 LCE3C SNF8 LGI4 CRYZL1 TMEM161A DCT KCNK13 PKN2 KRTAP10-4 ZC3H6 ANKRD9 CCDC170 RASL10B LPAR2 CSNK1A1L ARHGEF5 NAXE ZNF366 SMOC2 NBEAL1 TMEM86B MAPKBP1 NDUFA12 GJB5 SPO11 DSE SQSTM1 KCNC3 RPL37A FOXN4 GNGT1 SACK1A AREG KPTN BMX CYC1

Column: mmc3.xls-Sheet1-Suppl_Table_2_239_genes_differentially_expressed_between_ct_year_1_2_vs_ct_year_3_5_in_28_cases
Caption: 11 CT3–5 tumours from the INT–IEO training set (Table 1 for selected genes and **Supplementary Table 2**)  Suppl. Table 2239 genes differentially expressed between CT years 1–2 vs CT year 3–5 in 28 cases
Genes (160): FBXW10 BOD1L2 KIZ TAF9B FOXO1 ARL6IP6 CLXN EMD PLAC1 XDH CYP4X1 USP42 KRTAP4-6 TAL1 SPATC1 DCST1 GPR119 OPHN1 PPP1R14C CLCA2 SMPDL3A CAPN6 TNIP3 GNRH2 REPS2 CHRNA4 KIAA0232 PLEKHH3 KLK10 PAPPA2 FZD5 CFP RLN2 SACK1C KBTBD12 SNRPA1 SLC45A2 APOL4 MYO1H RP9 IL1RAP CCDC167 VN1R5 NUDT18 H2BC5 AS3MT SERPINA3 PSMA6 DOC2B KCNS2 TRHDE MELTF DCAF13 PECAM1 CACNA1C DPP6 RAB3GAP2 CEP85L ZNF506 PEX11B COX7B C10orf67 LRRFIP1 ANXA9 UGT2B17 KIF25 MTO1 DLGAP3 CTSB NRN1 CTSL VSX1 CTIF PRKG2 METTL9 PLGLB2 CCL25 SLC1A3 GDPD3 ACOT6 PDXP OR7A5 CYP2J2 GOT1 OR13C9 FBXO46 IFNA13 CFAP68 USP43 PCDHGB3 CRY1 SLC10A3 XPO1 KCTD5 PSMA3 ZNF107 MUSK MITF MAK KBTBD7 COL8A1 NFYA RHO CLDN16 MYO7B RCBTB1 NECAB1 OR6X1 PRR14L VPS37A PTP4A3 SELP ITGB1 CLC CNNM2 C14orf132 ID1 ILRUN PAQR8 ACVR1B ADA2 ST6GALNAC2 RPL3 ANKRD10 MYOF FABP4 HINFP ZNF473 POSTN CHORDC1 A1BG HNRNPC OR51D1 RMI1 TBCA F8 FSCN2 DMTN AAMP PTGFR ZNF425 OR6F1 AK3 ST7L MCM7 CTSW SURF6 CST4 OR10H2 RASGEF1B DUSP26 CARS1 TAF1A IL38 CFAP74 RALGPS1 FTHL17 TRAPPC3L HNRNPA1 EPSTI1

Column: mmc8.xlsx-Sheet1-Suppl_Table_7_1594_genes_CT3-5_tumor_vs_normal_by_parametric_permutative_permutation_times_1000_t-test_p_0_01
Caption: We also compared 1**7**  Suppl. Table 71594 genes CT3–5 tumour vs. normal by parametric permutative (permutation times > 1000) t-test p < 0.01
Genes (1161): ZNHIT3 POSTN KLHL36 RCBTB1 SAP30 ZNF329 SLC39A8 ZZEF1 TAS2R5 C8orf34 EXOSC2 NAV3 DYNC2H1 C14orf132 TNXB CSTF2 SNRNP48 CBX3 EEF1A2 C1orf146 CHIC2 WDTC1 TM4SF5 KAT2B YWHAH CYB5B KANK2 ADCY3 MPZL1 WDR24 NET1 USP39 OSR1 PRPSAP2 SMG6 REPIN1 HSD17B10 RPIA TMEM14C PSMB10 CTBP1 BARX1 SLC12A3 GRINA WDR59 SYTL1 JAKMIP2 STX3 CCDC81 PTPRG LOXL4 H4C8 RRAGD IFT43 SURF4 MYDGF SORD MICAL2 HACE1 CCDC112 WASF3 ADGRG1 H2AC25 TRAPPC6A CEBPB KRT14 NR2C2AP ISG20 MYL10 ZNF280D HSD17B1 LPCAT3 B4GALNT3 LYST TTC9C GDF1 ZNF93 BCL7C SS18L2 IL20 TBC1D1 POLR2E FAM234A EEF1D DECR2 FIRRM BBX HPR CGREF1 OTC TMED7 MFAP4 ZNF248 SYNC FZD3 YEATS4 NEU4 XKR4 TBC1D9 PGCKA1 FOXP1 KRT38 RALB SSRP1 CXCL13 CCDC68 JAKMIP3 RTN3 RAB5B PSMC4 TSHZ1 PCDHGA2 HINT3 ATG2B TOM1L2 BAG1 NACA2 PTPN13 MCCC2 E2F2 CD82 LURAP1L DUSP22 FBXW10 CAMSAP1 RNF182 CTAGE6 HR SHROOM2 MRPL24 PISD OR2H2 ARHGAP21 SESN1 ID1 CHRNA5 KREMEN2 HLA-DQB2 FAM13C PAK3 HGH1 HSPA9 ANTKMT DEFB123 SPOUT1 PRKACG TUT7 UAP1 KDF1 CNPY2 CRIM1 C9 ABCB1 PDGFRA RUVBL2 REM1 LENG9 ZNF608 CPSF1 XPOT APOBEC3C CXXC1 SLC18B1 WASHC2C MEP1B EHMT2 PRKAA1 MSANTD2 SLC8A2 FKBP11 FBXO2 SPC24 APH1A APOL2 FKBP2 SAMD15 ATP2B2 PSMD8 RNF166 ICE2 SEPTIN8 FADD PPP2CA IDH2 ABLIM2 PER1 ZNF587 ZNG1A OSTC SIT1 SOX14 HERPUD2 ODF2 MAGEA2 ZNF79 PIF1 DVL2 PA2G4 SERF2 TCF7 ROBO2 SPG11 NRROS KRT3 MIA POC1A NSUN2 GIMAP8 WNT3A TLN1 TSEN34 PSMA5 RPS19BP1 AP3D1 WLS FUT3 BCL2L2 EIF2A NUDT1 CSAG2 TXNDC9 SNRNP25 MLEC PTPRCAP TEDC2 IRF2 RAB11FIP2 CCT3 FUT7 JCHAIN PLCL1 NDUFA2 AKR1A1 LCE1F USP44 NLE1 ATP13A4 IGSF8 CMIP KDM5B ELOB ACOT7 SGSM3 ATP6V0E1 DUOXA1 DDOST HSP90B1 ZNF84 PTPN5 PLEKHH2 RELN PRRT1 HARS1 PPP1R2 ST6GALNAC5 MYL6B NAB2 CRYGN WDR19 PIH1D1 ANK3 GON4L CDC123 H4C6 RSPH1 KIF22 RUSF1 ZNF14 FERD3L KRTAP13-3 RMI2 DIRAS3 ATAD3C USP25 SLC26A5 PIK3R4 WHRN TP53I13 FGFBP3 LAMC3 TENT5B COL8A1 PLEKHJ1 FH DCAF16 PLRG1 PCNA STXBP2 VPS26B P2RY12 PTCHD3 UBD IL20RA PLEKHG4 PGAP4 PRRG1 CORO1A ARHGEF18 CFAP44 MACROH2A1 ANKRD29 TMEM97 RHOC NXPH4 COQ10B RSAD1 TMCO2 ATG4D PKP3 KRT80 DPYSL3 CRYAA DUS1L CTBP2 ZNF615 DCSTAMP ZBTB39 RHOH PPHLN1 MAGI2 PBX4 KCNH6 ZP3 SEC61A1 TP73 SLC52A2 LHFPL2 RCOR2 SIPA1L3 PRKCSH FGD5 NNMT IFT54 IFNAR2 DNTTIP1 H2BC12L FGF2 N4BP3 KCTD16 LOXL2 STOML2 VEZF1 BHLHE23 TPD52L3 NINJ1 NECAB1 CARD14 ABHD13 PPM1F CDC37 FSD2 CIMAP3 SLC9A3 TBC1D13 POLR1H TRIP13 NDUFS6 ATP1A2 MBTD1 KLHDC3 ANXA4 MICU3 ENTPD7 COL4A5 AURKC SEMA5A COX5A ULK2 GTF2H4 ARPC1A KDM3B CLIP4 H3C7 RNF111 PIP4K2B CSNK1G3 KMT2C POLG PRKCE ACP1 VSX1 SERINC1 FAHD2A HGD CDKN1B MTERF2 CBX1 FOXO1 RBM20 NELFE BIN3 MLLT10 ETF1 PLA2G4A CASD1 PTGER4 MUC5B TYRO3 MOB3B ARRB2 PRDX4 BUD23 CACTIN MIDEAS SV2A SMAD4 EZH1 KIR2DS4 BRSK1 ZNF569 TMEM185A ALDOA SDCCAG8 POLR2G GAD1 TMOD1 KRABD5 GYPB CDK11A PHAF1 MT1F ANKRD1 TGFBR3 GAS2L3 PJA2 DMC1 SEMA6C LMBRD1 HEXA HMG20A GEMIN6 HOXB2 ZNF536 TRPT1 NLGN4Y ALYREF NPFFR1 FREM1 TTC31 ST6GALNAC3 FLVCR1 MGAM IGFBP3 MVB12B CASP6 NT5DC2 MID1IP1 NOP16 OR8K3 SPRYD7 MINDY1 TMED1 CYTH1 DNAJA1 TAAR8 TBC1D15 ZFP69 NLRP6 EML3 SNF8 ZNF25 PHACTR3 SPDYE1 MAP4K2 CAB39L NAA25 NDUFB7 ASPH UNKL L2HGDH CTHRC1 NSFL1C LIPE AP1S1 CDH23 SLC12A6 MN1 MYL4 DCLRE1C NPAP1 DPH2 FMNL1 PDE9A PLTP EP300 TSPYL1 RANBP10 MED8 TTC39B SMTN FCAR GDPD3 DLGAP1 SLC41A1 NUBP2 AIMP2 IPPK FABP4 DGUOK TFB2M LRP1B ERGIC3 THAP3 VAT1 ZC3H7B SPAG7 IL4I1 AS3MT PAPSS1 C1orf21 FAT2 ZNF491 ZNF213 TAOK3 ADORA3 NAV2 PSMC3 AASDHPPT ZNF74 RECQL4 THBS2 NIP7 METTL2A PSMB8 GTPBP8 CDK2AP2 SLF1 ARF4 RPP21 BLTP1 ZNF438 GUK1 OR1J4 CLTCL1 PCSK1N BRIX1 TXNRD1 PROCR TRRAP MACROH2A2 CWF19L2 GPT2 KIF16B CX3CR1 MIX23 CIRBP EZH2 OR4A16 KERA BTK CBR3 PPP3CB PDRG1 H2AC18 POF1B RMI1 SKIC8 SNRPF PTPA RSPO4 ERP29 TBC1D19 SELENOI CAMTA2 EXOSC9 ARMCX1 ANKRD16 PSME1 PARD6B ZMYND19 SLC25A30 MGST1 MESP1 SWI5 HUS1B FASTK DDIT4 HSPA2 TMEM255B YIPF2 ZDHHC12 TRHDE SHISA2 KLF11 SRXN1 MALSU1 GABARAPL2 CCNG2 SLC2A8 NIT2 ITPA RMDN1 SIRT1 CRYBG2 MUC15 HEBP2 EPB41L5 ACSL5 ALLC DPP3 RHOV ACP2 ISOC2 FAM8A1 MRPL36 MATR3 CABYR COPS4 CYC1 ZNF511 CDH13 ITPRID2 ATP6V0A4 DNAJB11 OBI1 OR13C5 KLF10 FAM111A CTNNBIP1 ERG PDCL PTRH1 DCUN1D5 COL1A2 GJC2 CCL1 GBA1 LSM7 CCT7 DMTN KCNJ4 RIC1 BET1L TMEM14A RTF1 OPN3 SLC4A4 TXNDC5 MRPL11 PPP1CA SIGIRR CFHR5 PLEKHG1 ITPR1 MAPK3 CTTN PLK3 DCP2 SLC30A1 NUP210 ORM1 SAMD4A CCDC24 SASH1 NT5C IGF1R MTHFSD THOC7 TAF15 POLD2 CST4 SLC26A2 SLC25A32 KLF13 CDK11B THAP6 BCL9 TTC13 GPATCH4 SRSF2 CTTNBP2NL TMEM243 PTPRT SDF2L1 PMM2 KRTAP13-2 EXOC3 L3MBTL2 KRT79 RFC2 ZNF607 RP2 WDR31 CSNK1G1 ADIPOR2 NARF TMED6 PRMT5 NAA10 TNPO1 FIBCD1 ZCRB1 RBM4 S100P TK1 SRPK1 CENPU KLB PSEN2 OR7A5 RAD51D CARS1 CCL25 CYP2W1 ACTA2 DNAH17 DNM3 CGRRF1 DHFR ELOC EDIL3 CD300A KCNN4 SBF1 HAO2 GRIN2B CEBPZ NANOS3 CASQ2 ZNF474 IRX1 ZNF222 SLC16A3 DYNLT3 PGLYRP1 CHD7 SLC2A1 MRPS11 ETV2 NIN RAD52 EMSY TCOF1 ALDH3B1 MT-ND1 SH3YL1 IFNA2 MRPL53 DDX49 CORO1B PIGS LCK SLC25A15 PRMT6 RABL6 YARS1 MNT CEP85 SLC16A13 CDH24 TCTN2 TCF7L1 CDK4 VPS4B DNAJC7 GJA1 ADD1 SH3GL1 TPP2 TSTD2 PPIA CLNS1A MED24 SLC2A4 CAMKK1 PDE7B KCNS2 RIMKLB PLEKHM2 CMC2 TAS2R3 UBA1 OR2B2 CNIH3 GPS2 ZNF214 FAM43A ERI3 DNAI1 SNAI3 AURKAIP1 CHID1 SCARB1 ULBP1 BACE2 YWHAG CEP126 ADGRV1 EPOR PRDM15 CASKIN2 HNRNPH3 NOP56 MYO7A ARHGEF6 ETFB NRN1 RERG SACK1A TRIM49 SLC1A6 ORAI2 STMN3 TRAF4 SLC10A3 USP12 ALG14 ADH6 PSMB2 ZNF236 PCDHAC2 ACTL8 C20orf96 SELENOH KPNA3 GINS4 GZMM PLET1 EXOSC10 CACNG4 MPP2 TOR1AIP1 ANKRD40 DISP1 OTOG AMIGO3 PTMA ZNF395 GCAT PSG9 PSMB4 XAF1 ACOX1 INA CCN5 AFDN POP7 HM13 NRXN3 STXBP6 GPAA1 TMEM138 ANGPT4 ANKRD39 PSMD3 MRPL48 TRPV5 H4C14 NAXE RNASEH2A MAMLD1 CYP21A2 TRA2B PSMA1 OR7D4 CLC PCDHGC3 HCFC2 HMX2 RPS3 FAM167A PRG2 PFN1 CXCL14 FOXM1 ACSL1 GDE1 SUPT4H1 SEZ6L2 SGO2 PNKD COMMD5 LINGO1 ASF1A QRICH1 TMEM245 NFKBIL1 VASP HTRA1 EDNRB SCN2A CAMK2N2 PCDHGB3 TTC28 LGALS3 ARHGAP30 FOXS1 FAM111B DAW1 FAM90A1 KIAA0232 NCBP1 EIF3B YIF1B ENC1 GARNL3 CSRNP2 ARHGAP19 LSM2 DNAJC2 RAB5IF MYADM ARPC3 STIL P2RY11 GALM OXSR1 HHIP GPRASP2 HSPA1B FAM89A OR4A5 CTTNBP2 SERPINA12 SAPCD2 PPP1R15A CDK14 BCAR3 SNAPIN OR5M9 PUSL1 RYBP ABCA2 EMC1 USP29 DESI2 TSPAN10 LAGE3 INHA STOX1 SLC25A47 MUC20 LRFN2 SRSF10 SNX2 DGKH NDEL1 VCX3A PTCH1 CAMKK2 PTP4A3 TBX15 DBH ETV7 SHROOM3 FSCN2 CKS1B AKR1C2 FNBP4 RECK APCDD1L ZFAND5 CAT GSR KHDC1 NDUFS8 ATP5MF WHAMM NPR3 RMND1 RAMP1 SPINK1 FLOT1 HOMER3 SLX4IP SCGB2A1 SPATA22 NDN RPL29 MMP16 PHKA2 EIF4H LRFN4 RAB6A NQO1 ANXA3 FABP1 ZNF43 CCM2 PDZD7 INO80B KRTCAP2 OR4M2 ZNF541 NIPSNAP2 IRAK1 AQP7 CCDC167 HAX1 ADGRG6 PPM1J SMAD7 DTYMK PABIR2 OR5A2 PLEK2 MRPL16 SEC11C TERF2IP LRRC57 SRRT PSMC3IP FNBP1 EML5 PFDN2 AZIN1 NTRK1 MANF ANKMY2 PF4V1 RNF19A UBL3 TDG TUFM NREP DEPDC4 EBI3 DZIP1L PRKACA MEGF9 EEF1B2 KLRK1 AATF RNASEH2C PSENEN LDB3 RPL11 HCFC1R1 DUSP23 MISO1 CNOT7 PRDX6 SGMS1 MEOX2 ASNS CXorf38 FGD4 BCAS1 CFAP184 PANK2 MXRA5 THY1 KRT18 CRADD OR11H4 PCBD2 PAIP1 ZDHHC19 DAP MMS22L GPBP1L1 DRC11 GGT5 CNTNAP4 MCRIP2 LOX RBBP6 NOP58 SKIC2 ANGPTL4 ADAM10 RMDN3 DYM CBR1 ATXN7L3 UBAC2 TOP2B TSPAN5 CTSA SLC22A23 CCNP PAX5 THOC2 SAMD10 CCK LYSMD4 LPAR3 CKAP2 CENPM GPR15LG TIMP2 KIAA0753 DPEP1 TP53RK SAXO4 UTP14A KLF4 SCNM1 NUP88 TRIM15 GLMP AGTR1 CFHR1 HK3 WDR46 SACM1L ADGRB2 DNAJA3 HINFP CRTAP KTI12 THOC6 RTP4 BMP8A TRIM35 SHISA5 CD58 CLDN22 CYP2R1 CNOT6 ZCCHC24 CNTNAP3 TMEM134 NBPF14 GPATCH11 PCP4 AIM2 CYP26B1 TIMP1 CELF5 RNF213 NTHL1 PLEKHG2 SLC2A12 RRP8 ZNF177 ANLN FSAF1 AANAT OR6X1 TENT4A EFCC1 TMEM160 ITGA11 OR2G2 NOPCHAP1 NUP85 CACUL1 TMOD3 ZBED2 ISG15 COPG2 DHPS SLC71A1 B3GNT7 PRKCZ SACK1B ADAMTS15 STIMATE TRIM47 LY6G6C HNRNPL LGI3 DHX9 MRC2 FBXO32 ANAPC1 NUDT18 TRAK2 ZNF512 ETNPPL

Column: mmc5.xls-Sheet1-Suppl_Table_4_218_genes_combined_ct_stage_14_t1_vs_6_t2_fold_change_by_parametric_permutative_permutation_times_1000_t-test
Caption: identified 218 differentially expressed genes (selected genes in Table 3 and full list in **Supplementary Table 4**)  Suppl. Table 4218 genes combined CT/stage 14t1 vs 6t2 fold change by parametric permutative (permutation times > 1000) t-test
Genes (160): ERG RITA1 LARP6 ZNF408 MCHR2 APIP AAMP NPAP1 ADHFE1 SPO11 POLB SELP CRY1 MYOF SAMD7 STAP2 COL20A1 OR13C9 CLCA2 ZNF232 DUSP26 NEBL SLC1A3 FAXC KCNJ5 EBAG9 ZNF511 MFSD2A F8 ANKRD10 CACNA1C SMPDL3A ALG13 FEZF1 USP42 DCLK1 TMEM50A CDK5 TBC1D9 WIF1 TAF1C DMRTC2 DEFB104A USP46 PDXK PPIE ITGB1 CYP4X1 PLAC1 WNT10B COL25A1 GOT1L1 BAZ2A ARL6IP6 SLC9A7 GDPD2 NDUFA2 SYTL2 IL16 TRIM14 LHX4 PRKG2 HEMK1 ERGIC1 ARID4A ANTXRL ARL6 LAMTOR4 PBRM1 PLEKHH3 OIT3 TUBA4A PPP2R5C SLC10A6 GPR156 TACSTD2 CLXN BOD1L2 SEC14L2 XPNPEP1 CD151 CFL2 KIR2DL5A VASP BICDL1 PELI3 GOT1 KCNK16 SCAND3 FUNDC2 SLCO1B3 GBP3 CRACR2A INPP5F PLGLB2 REPS2 NSD1 SUMO1 OCRL MITF RAB3GAP2 SLC6A19 RBMXL3 MIMS2 RLIM MUSK RPL7 KRTAP23-1 DZIP1 NCBP2L APOL4 PPP1R1C NEXN TCF7L2 ZNF517 ITPRIPL1 PHF20L1 CD47 VPS37A OR7A5 CLEC12B NYAP2 RBM15B TICAM1 KIF4B FBXO9 PAQR8 CDHR2 HERPUD1 S100A2 CST4 RASGEF1B MAK BTN1A1 USP43 CAPN6 ZNF266 CCL25 ID1 NUS1 SNRPA1 NCSTN C14orf132 PDPK1 GPLD1 MSANTD4 H2BC5 RLN2 COL12A1 LAMA3 CPE GPR68 ARHGAP17 DNAH9 MAML3 CDK5R1 TCP10L LIFR ANXA9 NBPF1
